Gene lists read by software from the paper's tables and supplementary files (Rummagene). Names were converted to human gene symbols, whatever the organism studied; row order is not kept.

Genes (38): ACTB ANXA1 CALML3 CALML5 CRYAB DSP EEF1A1 FABP4 FABP5 GAPDH H2AC12 H4C4 HSPB1 JUP KRT14 KRT31 KRT33B KRT34 KRT81 KRT83 KRT84 KRT85 KRT86 KRTAP11-1 KRTAP13-1 KRTAP13-2 KRTAP13-4 KRTAP2-4 LAP3 LGALS7 LRRC15 PKP1 PRDX6 SELENBP1 SFN TAGLN2 VSIG8 YWHAZ
Column: v1.xml-Table_1-Unnamed_0

Genes (23): DSP KRT1 KRT14 KRT16 KRT17 KRT32 KRT33B KRT34 KRT36 KRT39 KRT5 KRT6A KRT81 KRT83 KRT84 KRT85 KRT86 KRTAP11-1 KRTAP13-1 KRTAP13-2 KRTAP13-4 KRTAP2-4 LRRC15
Column: v1.xml-Table_1-Unnamed_4

Paper: PMC3007598
